Paper: PMC7253355
Gene lists read by software from the paper's tables and supplementary files (Rummagene). Names were converted to human gene symbols, whatever the organism studied; row order is not kept.

Column: 41397_2019_Article_123.nxml--Biomarker
Caption: the identified 165 drugs with PGx data (including drugs with partially present data) dispose **2**  Pharmacogenomic biomarkers in Hungarian Summaries of Product Characteristics of 165 drugsMetabolizing enzyme (n = 102)CYP2C19G6PDUGT1A1CYP2C9CYP2B6DPYDNAT1TPMTBCHECYP1A2CYP3A5GALNSGLAHPRT1NAGSNAT2SLCO1B1Urea cycle disorderVKORC1Target (n = 90)ERBB2BCR-ABL1BRAFEGFRALKDel 5q/17p/11qRASBRCACD274CFTRKITMS4A1TTRFIP1L1-PFLT3PDGFRAPDGFRBPML-RARARETROS1SMN2TNFRSF8TP53Other (n = 30)IFNL3F5HLA-APROCPROS1SERPINC1Nonspecific (congenital methemoglobinemia)CYB5RF2HLA-DQA1IGHMYCNNUDT15POLGRYR1TPP1
Genes (49): CYP1A2, SMN2, ALK, PDGFRA, ERBB2, SERPINC1, SLCO1B1, CYP3A5, CFTR, G6PD, PROS1, CYP2C19, BCHE, TNFRSF8, CYP2B6, NUDT15, RYR1, PROC, MYCN, HPRT1, MS4A1, EGFR, F5, NAGS, KIT, DPYD, POLG, F2, GALNS, TP53, VKORC1, IGH, GLA, HLA-DQA1, HLA-A, ROS1, FLT3, TTR, CD274, TPP1, CYP2C9, IFNL3, PDGFRB, NAT2, UGT1A1, TPMT, RET, NAT1, BRAF
